Paper: PMC11702568 (part 1 of 5)
Source: Rummagene, which extracts columns of genes from supplementary tables. Genes are given as human symbols even where the study used another organism, and not in the table's order.

Column: media-1.xlsx-S2_AD_Exc_Depleted_Markers-Unnamed_0
Genes (865): AACS, ABAT, ABCB11, ABHD12B, ACACA, ACSL3, ACSL6, ACVR1C, ADAM28, ADAMTS16, ADAMTS19, ADAMTS3, ADAMTS8, ADAMTSL3, ADGRV1, ADK, ADRA1A, AFG1L, AGBL4, AIFM3, AKAP12, ALCAM, ALDH1A1, ALPK1, AMOT, AMPH, ANGPT1, ANKDD1A, ANKDD1B, ANKRD18A, ANKRD29, ANKRD30B, ANKRD34B, ANKRD6, ANKUB1, ANO4, ANO6, ANXA4, ANXA6, APBA2, ARHGAP18, ARHGAP20, ARHGAP5, ARHGEF3, ARL4A, ARL6, ARNT2, ARPP19, ASAH1, ASAP1, ASAP2, ASB18, ASCC3, ASGR2, ASIC2, ASTN2, ATP10A, ATP10B, ATP10D, ATP11B, ATP1A1, ATP1A3, ATP1B1, ATP2B2, ATP2C2, ATP5MC1, ATP6V1C2, ATP8B4, B3GALT5, B3GAT1, B3GLCT, BAALC, BBS9, BCL11B, BCL2, BCL6, BCO2, BEND6, BHLHE40, BICC1, BICD1, BMAL2, BMP2K, BMPER, BRINP1, BTG3, C11orf97, C14orf39, C17orf100, C1orf115, C2CD2, C2orf72, CA10, CA4, CABLES1, CABP1, CACNA1E, CACNA1H, CACNA2D2, CACNA2D3, CACNB2, CADM1, CAMK1D, CAMK2D, CAMK2G, CAMK2N1, CAMK4, CAMKK1, CAMKMT, CAPRIN2, CARMIL1, CAV2, CBLN4, CBR4, CCBE1, CCDC14, CCDC171, CCDC192, CCDC3, CCDC85A, CCDC91, CCK, CCND1, CCNG2, CCSAP, CCSER1, CD99L2, CDH12, CDH13, CDH2, CDH20, CDH22, CDH7, CDH9, CDHR3, CDK6, CDR2, CEBPD, CEMIP, CEND1, CEP85L, CFAP221, CFAP299, CFAP46, CFAP54, CFLAR, CHL1, CHPT1, CHRM2, CHRM3, CHST8, CHSY3, CKMT1B, CLEC16A, CLEC2L, CLIC6, CLMB, CMTM8, CNIH3, CNKSR3, CNR1, CNTN3, CNTNAP2, CNTNAP3, CNTNAP4, CNTNAP5, COL12A1, COL21A1, COL24A1, COL27A1, COL5A3, COL6A1, COL7A1, CORO1C, CORO6, COTL1, CPLX1, CPNE5, CPVL, CRTAC1, CRYBG3, CRYM, CSN1S1, CTBP2, CTNNA3, CTNNAL1, CTTN, CUBN, CUX1, CUX2, CYP1B1, CYRIB, DAB2IP, DACH1, DAW1, DCC, DCHS2, DCLK1, DCX, DENND1B, DGKE, DGKH, DHRS3, DIAPH2, DISP3, DLC1, DLGAP1, DNAH14, DNAI1, DOCK6, DOK5, DPF3, DPP10, DPP6, DPYD, DRC11, DSCAM, DSCAML1, DTNB, DYNC1I1, DYNC2I1, DYSF, EBF4, ECE1, ECE2, ECM1, EDIL3, EFHC2, EFNA5, EIF2AK3, ELAVL4, ELMO1, ENTREP2, EPB41L4A, EPB41L4B, EPDR1, EPHA3, EPHA4, EPHA6, EPHA7, EPM2A, ERC1, ERC2, ERG, ERICH1, ESRRG, ESYT2, ETS2, ETV5, EXT1, EYA4, FAM135B, FAM13A, FAM162B, FAM234B, FAM81A, FAP, FASTKD1, FAT3, FEZF2, FGD4, FGF5, FGFR1OP2, FHIP1A, FILIP1L, FMNL3, FNBP1L, FOCAD, FOXN3, FOXP2, FRAS1, FREM2, FRMD4A, FRMPD4, FRY, FSTL4, FSTL5, FTH1, FYB2, FZD6, GAB1, GABRA2, GABRA3, GABRQ, GALNT18, GALNTL6, GAREM1, GAS2, GCOM1, GDF10, GFRA1, GLCE, GLDN, GLP2R, GMCL1, GNA14, GNAL, GNAS, GNG4, GOLGA7B, GOLGB1, GOLIM4, GOT1, GPC5, GPLD1, GPR161, GPR83, GPRIN3, GRAMD1B, GRB14, GREB1, GRIA1, GRIA3, GRIA4, GRID1, GRID2, GRIK1, GRIK2, GRIN3A, GRM8, GSG1L, GULP1, HADHB, HAPLN4, HCN1, HDAC9, HIVEP1, HOMER1, HOOK2, HOPX, HPCA, HPCAL1, HRH1, HS3ST2, HS3ST4, HS6ST1, HS6ST3, HSD11B1, HTR2A, HTR2C, HTR3B, HTR4, HYCC1, IGFBP2, IGFBP5, IGLON5, IGSF21, IGSF5, IL12RB2, IL1RAPL2, IL7, IMMP2L, INPP1, INPP5D, INSYN2B, IQCJ-SCHIP1, IQSEC1, ISLR2, ITGA4, ITGA6, ITGA7, ITGA8, ITGB8, ITPRID2, JAG1, JPH1, KANSL1L, KATNAL2, KAZN, KCNA2, KCNA4, KCNC2, KCNG1, KCNH1, KCNH4, KCNH5, KCNH7, KCNIP1, KCNIP2, KCNJ15, KCNMB2, KCNN1, KCNN2, KCNQ1, KCNV1, KCTD16, KCTD8, KHDRBS3, KIAA1671, KIAA1958, KLHL1, KLHL14, KLHL2, KLHL25, KLHL29, KLHL3, KLHL32, KLHL4, KSR2, LAMA4, LCORL, LDAF1, LDLRAD3, LHFPL6, LHX2, LIFR, LIG1, LIMCH1, LIN28B, LIN7A, LINC02798, LINGO2, LMO7, LNX1, LPCAT4, LPP, LRFN2, LRP1B, LRRC2, LRRK1, LRRN2, LRRTM3, LRTM1, LUZP1, LYPD1, MACROD2, MAGI1, MAML3, MAN1A1, MAN1C1, MAOB, MAP1B, MAP2K5, MARCKS, MAST4, MEF2A, MEGF11, MEGF9, MEIS2, MET, MFF, MGAT4C, MGAT5B, MGST3, MIA2, MITF, MKX, MMD, MMP16, MOSMO, MOXD1, MPPED1, MSI2, MSRB3, MTCL1, MTHFD2L, MTR, MTSS1, MTURN, MYH9, MYO16, MYO1B, MYO1E, MYO9B, NAALAD2, NAB1, NALF1, NAP1L1, NCALD, NCK2, NCKAP5, NDRG1, NDRG3, NDRG4, NDST3, NEBL, NECAB2, NECTIN3, NEFH, NEFL, NEFM, NEGR1, NEK10, NEURL1B, NFIB, NHSL2, NKAIN2, NLGN1, NLK, NOL4, NOVA1, NPAS3, NPTX1, NPTX2, NPTXR, NQO2, NR2F1, NREP, NRG1, NRG3, NRIP3, NRP1, NRSN1, NRXN3, NSF, NT5DC1, NTM, NTNG1, NTRK2, NTRK3, NXNL2, NYAP2, OLFM1, ONECUT1, OPRD1, OPTN, OR3A2, OSBPL1A, OSBPL8, OSCAR, OVCH1, OXR1, PAK3, PAK5, PALD1, PALMD, PAM, PAPPA, PAPSS1, PARD3, PBX1, PC, PCDH19, PCDH9, PCNX2, PCP4L1, PCSK1, PCSK6, PDE10A, PDE1B, PDE1C, PDE4A, PDE4B, PDE7B, PDE8A, PDE8B, PDE9A, PDGFD, PDIA6, PDLIM3, PDZRN3, PDZRN4, PELI2, PEPD, PEX5L, PID1, PIK3C2B, PIK3R3, PIP4K2A, PIP5K1B, PLA2G4A, PLA2R1, PLCH1, PLCH2, PLCL1, PLCL2, PLCXD3, PLD5, PLEKHG1, PLXDC1, PLXNA2, PLXND1, PNKD, POC1B, POLR3G, POU3F1, POU6F2, PPARGC1A, PPEF1, PPFIBP1, PPM1E, PPP1R14C, PPP1R16B, PPP1R9A, PPP3CA, PPP4R4, PRAG1, PRELID2, PRICKLE1, PRKAA2, PRKCE, PRKCG, PRKD1, PRKG1, PRR16, PRSS23, PRSS48, PRUNE2, PSME4, PTCHD1, PTCHD4, PTGFRN, PTH2R, PTMA, PTPN2, PTPN3, PTPN9, PTPRF, PTPRG, PTPRK, PTPRM, PTPRN2, PTPRS, PTPRT, QKI, RAB37, RAB3C, RAB8B, RAMP1, RANBP17, RAP2A, RAPGEF5, RAPGEF6, RASA3, RASGEF1B, RASGRF1, RASGRP1, RASSF5, RBFOX3, RBM20, REEP5, RELL2, RERG, RFTN1, RGMA, RGS4, RHBDL3, RIF1, RIMS1, RIMS3, RIT2, RNF152, RNF24, ROBO2, RORB, RPE, RPS6KA2, RPS6KA5, RREB1, RSPO2, RSPO3, RUNX1T1, RXFP1, RYK, RYR2, RYR3, SAMD3, SAMD4A, SANBR, SAT2, SCG2, SCN1A, SCN3B, SCN4B, SCN9A, SCPEP1, SEC16B, SEC24D, SEMA3A, SEMA3D, SEMA5B, SEMA6A, SEMA6D, SESN3, SEZ6, SEZ6L, SEZ6L2, SFMBT2, SFRP4, SGCD, SGK1, SGPP2, SH3BGRL2, SH3D19, SH3GL3, SH3PXD2A, SH3RF1, SH3RF2, SHC3, SHISA8, SHISA9, SIGIRR, SLC12A2, SLC16A10, SLC17A6, SLC22A10, SLC22A24, SLC22A25, SLC22A9, SLC24A4, SLC25A12, SLC26A4, SLC2A12, SLC2A13, SLC35F1, SLC35F2, SLC39A10, SLC39A11, SLC45A4, SLC47A1, SLC4A3, SLC4A8, SLC5A8, SLC6A11, SLC7A14, SLC8A1, SLC8A2, SLCO2A1, SLCO3A1, SLIT2, SLIT3, SLITRK1, SMIM8, SMS, SMYD3, SNCG, SNED1, SNRPN, SNX24, SNX25, SNX29, SNX7, SOCS2, SORBS2, SORCS1, SORCS2, SORL1, SOS1, SOX5, SPARC, SPATA22, SPATA6, SPATA7, SPATC1, SPATS2L, SPHKAP, SPON1, SPSB4, SREBF2, SRGAP2, SRGAP3, SRPK1, SRRM4, SRSF7, SSBP3, SSTR2, ST3GAL1, ST6GAL2, ST6GALNAC3, ST6GALNAC5, ST8SIA1, ST8SIA3, STAC2, STC2, STIM2, STK39, STMN2, STOX2, STRBP, STUM, STXBP5L, SULF2, SUSD4, SV2C, SWAP70, SYN3, SYNPO2, SYT12, SYT13, SYT17, SYT2, SYTL2, TAFA1, TAFA2, TBC1D1, TBC1D4, TCIM, TEX2, TFDP2, TG, TGFBR3, THEMIS, THSD7A, TIAM1, TIGAR, TLCD4, TMEFF1, TMEM117, TMEM132B, TMEM132C, TMEM132E, TMEM14A, TMEM163, TMEM196, TMEM244, TMEM44, TMTC1, TMTC2, TMTC4, TNFRSF19, TNIK, TNNT2, TOX, TOX2, TP53I11, TPRG1, TRDMT1, TRHDE, TRIM2, TRIM36, TRIM5, TRIM54, TRMT9B, TRPC4, TRPC5, TRPM2, TSHZ2, TSHZ3, TSPAN14, TTBK2, TUBB3, TYRO3, UGGT2, UNC13A, UNC13B, UNC5D, UNC80, USH2A, UTRN, UVRAG, VAMP1, VASH2, VAT1L, VEGFA, VPS13D, VSTM2L, VWA3A, VWA5A, VWC2L, WDFY2, WDR91, WFDC1, WWOX, XKR4, ZDHHC14, ZDHHC22, ZDHHC23, ZNF189, ZNF385B, ZNF438, ZNF462, ZNF608, ZNF704, ZNF804B, ZNG1E

Column: media-1.xlsx-S3_AD_Inh_Depleted_Markers-Unnamed_0
Genes (1404): AAK1, ABCB4, ABI1, ABI3BP, ABL2, ABLIM1, ABTB3, ACO1, ACTN1, ADAM23, ADAM33, ADAMTS12, ADAMTS17, ADAMTS18, ADAMTS19, ADAMTS5, ADAMTS6, ADAMTSL3, ADARB1, ADARB2, ADCY1, ADCY2, ADCY8, ADD3, ADGRB3, ADGRE2, ADGRL3, ADRA1A, ADRA1B, ADRA1D, AFDN, AGAP1, AGBL4, AHCYL2, AK5, AKAIN1, AKT3, ALDH1L1, ALK, AMPH, AMY2B, AMZ1, ANGPT1, ANK1, ANK2, ANK3, ANKDD1A, ANKFN1, ANKRD12, ANKRD18A, ANKRD28, ANKRD29, ANKRD44, ANKRD55, ANKRD6, ANKS1A, ANKS1B, ANKS6, ANO1, ANO4, ANO5, ANOS1, ANTXR1, AP1S2, APBA2, APMAP, APOL6, APP, AR, AREG, ARFGAP3, ARG2, ARHGAP10, ARHGAP18, ARHGAP20, ARHGAP21, ARHGAP22, ARHGAP24, ARHGAP26, ARHGAP28, ARHGAP32, ARHGAP44, ARHGAP6, ARHGAP8, ARHGEF10L, ARHGEF26, ARHGEF28, ARHGEF3, ARID1B, ARL4C, ARL6, ARL9, ARMC2, ARMC9, ARNT2, ARSF, ARSG, ARX, ASAP1, ASAP2, ASB3, ASPM, ASTN2, ASXL3, ATAD2B, ATG5, ATG7, ATOSA, ATP10A, ATP11C, ATP2B2, ATP9B, ATRNL1, ATXN1, AUTS2, B2M, B3GAT1, B3GAT2, B3GLCT, B4GALT1, B4GALT6, BACE2, BACH1, BACH2, BAIAP3, BASP1, BAZ2B, BCL6, BICC1, BID, BLM, BMERB1, BMP2, BMP8A, BMPER, BRINP2, BRINP3, BSPRY, BTBD3, BTC, BTG1, BTN3A1, BTN3A2, C11orf58, C11orf87, C14orf132, C16orf95, C1QL1, C1QL3, C2CD2, C3orf70, C8orf34, CA10, CA8, CABP7, CACHD1, CACNA1A, CACNA1B, CACNA1E, CACNA1G, CACNA1I, CACNA2D1, CACNA2D2, CACNA2D3, CACNB2, CACNB4, CACNG3, CACNG4, CACNG5, CADM1, CADPS, CALB1, CAMK1D, CAMK2D, CAMK4, CAMKK2, CARMIL1, CBFA2T2, CBLN2, CBLN4, CCDC141, CCDC148, CCDC200, CCDC30, CCDC85A, CCN2, CCNG2, CCNH, CCNI, CCNJL, CD58, CDC14B, CDC73, CDH10, CDH12, CDH13, CDH20, CDH22, CDH4, CDH7, CDH8, CDH9, CDK17, CDK18, CDK6, CDK8, CDKL1, CEP126, CEP83, CERS6, CES4A, CFAP20DC, CFAP46, CFAP69, CHCHD10, CHL1, CHRM2, CHRM3, CHRNA6, CHRNB3, CHST11, CHST15, CIT, CLEC16A, CLIP4, CLMP, CLTCL1, CLU, CLVS1, CMTM7, CMTM8, CNR1, CNTN1, CNTN3, CNTN5, CNTNAP2, CNTNAP3, CNTNAP3B, CNTNAP3C, CNTNAP4, CNTNAP5, COA1, COBL, COBLL1, COG5, COL11A1, COL12A1, COL15A1, COL19A1, COL23A1, COL25A1, COL4A1, COL4A2, COP1, CORO1C, CORO2B, CPEB2, CPLX1, CPLX2, CPNE4, CPNE7, CPNE8, CPNE9, CPT1A, CRACD, CRACDL, CRB1, CRHBP, CRTAC1, CRYBG1, CRYBG3, CSGALNACT1, CSMD1, CSRNP3, CTBP2, CTNNA3, CTNNAL1, CTTNBP2, CUL3, CUX1, CUX2, CXCL12, CXCL14, CYFIP2, CYTH3, CYYR1, DAAM1, DACH2, DAPK1, DCBLD2, DCHS2, DCLK1, DDAH1, DDX5, DDX60, DDX60L, DENND2B, DEPTOR, DHFR, DIP2C, DIPK2A, DIRAS2, DKK2, DKK3, DLC1, DLGAP1, DLGAP3, DLX1, DMD, DNAAF4, DNAI1, DNAI7, DNER, DOCK10, DOCK4, DOCK7, DOK6, DOP1B, DPF3, DPP10, DPP6, DPYD, DPYSL3, DSCAM, DSEL, DST, DTNA, DUSP10, DYNC1I1, DYNC2H1, EAF2, ECE1, ECE2, ECHDC2, EDAR, EDIL3, EEF2K, EEPD1, EFEMP1, EFHC1, EFNA5, EFR3B, EGFR, ELAPOR2, ELFN1, ELL2, ELN, ELOVL2, EMCN, EMID1, EML1, EML5, ENC1, ENOSF1, ENOX1, ENOX2, ENTREP2, EPB41, EPB41L1, EPB41L2, EPB41L4A, EPB41L4B, EPHA5, EPHA6, EPHA7, EPHB1, EPHB6, EPHX4, EPN2, EPSTI1, ERBB4, ERC2, EREG, ERO1A, ERO1B, ETS1, ETS2, ETV1, ETV6, EVI5, EVL, EXT1, EYS, FAM107A, FAM110B, FAM133A, FAM13A, FAM162B, FAM167A, FAM171B, FAM81A, FAM89A, FAN1, FANCC, FASTKD1, FAT3, FBLN7, FBN3, FBXO31, FBXO40, FBXO42, FER, FEZ2, FGD4, FGF12, FGF14, FHDC1, FHIT, FHL3, FIGN, FLNB, FLRT2, FLRT3, FLT1, FLT3, FMN1, FMNL2, FNDC1, FNDC3A, FOSL2, FOXG1, FOXN3, FOXO1, FREM1, FRMPD1, FRMPD4, FRY, FUT8, GABBR2, GABRA1, GABRA3, GABRA5, GABRB1, GABRB3, GABRD, GABRG2, GABRG3, GAD2, GALNT10, GALNT13, GALNT14, GALNT16, GALNT17, GALNT6, GALNT7, GALNTL6, GAP43, GAS2, GCH1, GCNT2, GDA, GDPD1, GDPD5, GFOD1, GFPT2, GHR, GLCE, GLDC, GLDN, GLI3, GLIPR1, GLIS3, GLYATL1, GNA12, GNAL, GNAO1, GNB4, GNG2, GNPTAB, GOLIM4, GOLM1, GOT1, GPAT3, GPC5, GPC6, GPD1L, GPI, GPR137C, GPR149, GPR155, GPR156, GPR158, GPRIN3, GPT2, GRAMD1C, GRIA1, GRIA3, GRIA4, GRID1, GRID2, GRID2IP, GRIK1, GRIK2, GRIK3, GRIK4, GRIN2A, GRIN3A, GRK3, GRM1, GRM7, GRM8, GSE1, GSG1L, GSK3B, GSTM5, GUCY1A1, GUCY1A2, GYG2, HACD2, HACD3, HACL1, HAP1, HCN1, HCRTR2, HDAC9, HDDC2, HEATR4, HECTD2, HECW1, HGF, HHAT, HIVEP1, HLA-A, HLA-B, HLA-C, HLF, HMCN2, HMGCLL1, HPGD, HPSE2, HRH1, HRH2, HS3ST2, HS3ST4, HS3ST5, HS6ST2, HS6ST3, HSD17B4, HTR1F, HTR4, HTR5A, HTR7, HTRA1, HYCC1, HYDIN, IGDCC3, IGF1, IGFBP3, IGFBP4, IGSF11, IGSF21, IGSF3, IKBKB, IL12RB2, IL18R1, IL1RAP, IL1RAPL1, IL20RA, ILDR2, ILK, INPP4B, INPP5J, INSYN2A, IQCH, IQCJ-SCHIP1, IQGAP2, IQSEC1, IRAK3, IRF2, IRS1, ISM1, ITGA1, ITGA8, ITGB5, ITPK1, ITPR2, JAK1, JAK2, JCAD, KALRN, KANK1, KATNAL2, KCNB2, KCNC1, KCNC2, KCNC4, KCND2, KCND3, KCNE3, KCNG2, KCNG3, KCNH1, KCNH5, KCNH7, KCNIP4, KCNJ2, KCNJ3, KCNJ5, KCNJ6, KCNK1, KCNMA1, KCNMB2, KCNMB4, KCNN3, KCNQ3, KCNQ4, KCNQ5, KCNS3, KCNT2, KCTD1, KCTD12, KCTD13, KCTD16, KDM4B, KIAA1217, KIAA1958, KIF13B, KIF1A, KIF26B, KIF2A, KIF3A, KIF6, KIFC3, KIRREL1, KIT, KITLG, KIZ, KLF12, KLF13, KLF5, KLHDC8A, KLHL42, KLHL5, KMO, L3MBTL4, LAMA3, LAMC3, LANCL1, LANCL3, LARGE1, LARP1, LCNL1, LDB2, LDLRAD4, LDOC1, LGMN, LGR5, LHFPL3, LHFPL6, LHX6, LIFR, LIMCH1, LIN7A, LINGO2, LIPC, LMCD1, LMLN, LMO3, LOC102724197, LONRF1, LRFN2, LRP1B, LRP8, LRRC1, LRRC2, LRRC38, LRRC3B, LRRC4C, LRRC7, LRRC8B, LRRFIP2, LRRN1, LRRTM3, LRTM1, LSAMP, LUZP1, LUZP2, LYPD1, LYPD6, LYPD6B, LZTS1, MACROD2, MAF, MAFB, MAGEC3, MAGI1, MAGI2, MAGI3, MAML2, MAML3, MAN1A2, MAN1C1, MAN2A1, MANBA, MAOB, MAP6, MAP7, MAPK4, MARCKSL1, MAST4, MBOAT2, MBP, MCM9, MCTP2, MED13, MED27, MEGF11, MEIKIN, MEPE, METAP1D, MGAT4C, MGAT5B, MGST1, MGST2, MICAL2, MICU1, MICU2, MICU3, MINDY4, MIPEP, MITF, MKNK1, MKX, MME, MMP16, MMP17, MN1, MOB3B, MOK, MPDZ, MPP7, MPPED1, MPPED2, MRAP2, MRAS, MRE11, MRPL33, MRTFA, MSANTD1, MTA3, MTSS1, MTUS1, MTUS2, MTX2, MYBPC1, MYO16, MYO1B, MYO1D, MYO3A, MYO5B, MYRIP, N4BP2, NAALADL2, NAB1, NACC2, NALF1, NAP1L2, NAP1L3, NAV1, NAV2, NBEA, NBPF11, NBPF12, NCAM1, NCAM2, NCEH1, NCKAP5, NDNF, NECAB1, NECAB2, NECTIN2, NEDD4L, NEGR1, NEK1, NEK3, NELL1, NELL2, NETO1, NETO2, NFASC, NFIB, NFIX, NFXL1, NFYC, NGEF, NIPAL2, NKAIN2, NKAIN3, NLGN1, NLGN4X, NME5, NME9, NMU, NNMT, NOPCHAP1, NOS1, NOS1AP, NOTCH2, NOVA1, NOX3, NOX4, NPAS1, NPAS2, NPAS3, NPTX1, NPTXR, NPY1R, NQO2, NR2F1, NR3C1, NR3C2, NRCAM, NRG3, NRIP1, NRIP3, NRP1, NRSN1, NRXN1, NTM, NTN4, NTRK2, NTRK3, NTSR1, NUBPL, NUP42, NWD2, NXPH1, NXPH2, NXPH4, OAS3, OCA2, OLFM1, OLFM3, OLFML2B, OPCML, OPHN1, OPRD1, OPRM1, OSBPL1A, OSBPL3, OSBPL6, OSBPL8, OXNAD1, P4HA2, PACRG, PAK1, PAK5, PALM2AKAP2, PAPSS2, PARD3, PARP12, PARVB, PATJ, PAWR, PAX3, PBX1, PBX4, PCBP4, PCDH1, PCDH10, PCDH15, PCDH17, PCDH19, PCDH20, PCDH7, PCDH8, PCDH9, PCLO, PCNX1, PCP4L1, PCSK2, PDE10A, PDE1A, PDE3A, PDE3B, PDE4B, PDE4D, PDE8B, PDGFC, PDGFD, PDLIM5, PDP1, PDZD2, PDZRN3, PDZRN4, PEAK1, PEG10, PFKFB3, PGAP1, PGBD5, PGM2L1, PHACTR1, PHACTR2, PHACTR3, PHF24, PHKB, PHLDB2, PHYHIPL, PID1, PIEZO2, PIK3R1, PIR, PITPNC1, PITPNM3, PJA2, PKNOX2, PKP1, PKP2, PKP4, PLA2R1, PLAGL1, PLCB1, PLCB4, PLCE1, PLCH1, PLCL1, PLCL2, PLD5, PLEKHA5, PLK2, PLOD2, PLPP1, PLPP4, PLPPR1, PLPPR5, PLS3, PLXDC1, PLXNA2, PLXNA4, PLXNC1, PNPLA7, PODXL, POLB, POSTN, POU2AF3, POU3F1, POU3F4, POU6F2, PPARG, PPARGC1A, PPFIA2, PPL, PPM1E, PPM1H, PPP1R12B, PPP2R2B, PPP3CA, PRAG1, PRDM1, PRDM5, PRELID2, PREP, PREX2, PRICKLE1, PRICKLE2, PRKAG2, PRKCA, PRKCQ, PRKG1, PRKG2, PRLHR, PRMT8, PROKR2, PROX1, PRR16, PRR5, PRRC2C, PRSS12, PRUNE2, PSD3, PTBP3, PTCH1, PTCHD4, PTGDS, PTH2R, PTHLH, PTPN20, PTPN4, PTPRA, PTPRD, PTPRG, PTPRJ, PTPRK, PTPRM, PTPRT, PVALB, PXN, PYGB, R3HDM1, RAB27A, RAB31, RAB3B, RAB3C, RALBP1, RALYL, RAP1GDS1, RAPGEF5, RAPGEF6, RASA1, RASAL2, RASGRF2, RASSF3, RBBP7, RBFOX2, RBMS1, RBMS3, RCAN2, RCAN3, REEP1, RELN, REPS2, RERG, REV3L, RFTN1, RGN, RGS12, RGS16, RGS4, RGS7, RGS8, RHBDD1, RHBDL3, RHOBTB3, RHOT1, RIGI, RIMBP2, RIN2, RIPK2, RIPOR2, RIT2, RNASET2, RNF144A, RNF144B, RNF150, RNF152, RNF180, RNF19A, RNF6, RNPC3, ROBO1, ROBO2, ROPN1, ROR1, RPL17, RPS6KA5, RRAS2, RSPO2, RSPO3, RTN4RL1, RUBCNL, RUNX2, RXRA, RXRG, RYR2, RYR3, S100PBP, SAMD13, SAMHD1, SAMTOR, SANBR, SASH1, SAT1, SBF2, SCAI, SCAPER, SCARA5, SCD5, SCFD2, SCG2, SCGN, SCML4, SCN1A, SCN2A, SCN7A, SCN9A, SDHD, SDK1, SDK2, SEL1L3, SEMA5A, SEMA6A, SEMA6D, SEPTIN11, SERPINB6, SERPINI1, SERTAD4, SERTM1, SESN3, SESTD1, SETD7, SEZ6L, SFMBT1, SFMBT2, SFRP1, SFXN5, SGCD, SH3D19, SH3GL2, SH3GL3, SH3RF1, SHANK2, SHANK3, SHB, SHH, SHISA6, SHISA8, SHISA9, SHISAL1, SHOC1, SHROOM3, SIAH3, SIDT1, SIPA1L1, SIPA1L2, SLAIN1, SLC10A4, SLC17A5, SLC17A8, SLC18A2, SLC1A1, SLC1A2, SLC20A2, SLC22A3, SLC24A2, SLC24A3, SLC24A4, SLC25A43, SLC25A48, SLC26A4, SLC2A13, SLC2A9, SLC35F3, SLC36A1, SLC38A6, SLC39A10, SLC39A11, SLC44A5, SLC47A1, SLC4A10, SLC4A4, SLC4A8, SLC5A8, SLC60A1, SLC60A2, SLC8A1, SLC8A2, SLC9A7, SLC9A9, SLCO3A1, SLCO4C1, SLCO5A1, SLIT1, SLIT2, SLITRK1, SLITRK4, SLMAP, SMAD1, SMAD9, SMIM43, SMPD3, SMYD2, SMYD3, SNCB, SNCG, SND1, SNED1, SNRK, SNRPN, SNTG1, SNX24, SOBP, SORBS1, SORBS2, SORCS1, SORCS3, SORT1, SOX11, SOX13, SOX5, SOX6, SP8, SP9, SPANXN4, SPARCL1, SPATA6, SPATA6L, SPATA7, SPATS2L, SPECC1, SPHKAP, SPNS2, SPOCK1, SPOCK3, SPPL2B, SPTBN4, SRGAP1, SSBP2, SSBP3, SSH2, SST, SSTR2, ST3GAL1, ST6GAL1, ST6GAL2, ST6GALNAC3, ST6GALNAC5, ST8SIA1, ST8SIA4, ST8SIA5, ST8SIA6, STARD4, STARD9, STK39, STN1, STRIP2, STS, STXBP5, STXBP5L, STXBP6, SULF1, SUPT3H, SUSD1, SUSD4, SVEP1, SVIL, SWAP70, SYBU, SYN2, SYN3, SYNDIG1L, SYNE1, SYNPR, SYT1, SYT14, SYT16, SYT5, SYTL2, TAC1, TAC3, TAF4B, TAFA1, TAFA2, TAFA4, TAFA5, TANC1, TANGO6, TASP1, TBC1D1, TBC1D30, TBC1D32, TBCK, TBL1X, TCAIM, TCIM, TDRD9, TEAD1, TEK, TENM1, TENM2, TENM3, TENM4, TENT2, TEX15, TEX2, TGFBR1, THBS1, THSD7A, TIAM1, TIAM2, TIMP3, TJP1, TLE4, TLN2, TM7SF3, TMCC3, TMEM132C, TMEM132D, TMEM150C, TMEM158, TMEM168, TMEM178A, TMEM178B, TMEM196, TMEM200C, TMEM232, TMEM255A, TMEM268, TMEM272, TMEM35A, TMEM47, TMEM63C, TMEM64, TMOD1, TMSB4X, TNFAIP8, TNKS, TNR, TNRC6A, TNS1, TNS3, TOX, TOX3, TPD52L1, TRAF5, TRERF1, TRIM2, TRIM24, TRIM36, TRIO, TRMT9B, TRPC3, TRPC4, TRPC5, TRPC6, TRPM2, TRPM3, TRPS1, TSC22D1, TSHZ1, TSHZ2, TSHZ3, TSPAN11, TSPAN18, TTC23L, TTC28, TTC39A, TTC39C, TUB, TUNAR, TWSG1, TXNDC16, TYR, UBASH3B, UBE2E1, UBE2E2, UBE3A, ULK4, UMAD1, UNC13C, UNC5C, UNC5D, UST, UTRN, VAV3, VCAN, VEPH1, VGLL4, VIP, VIPR2, VSNL1, VSTM2L, VWC2, VWC2L, VXN, WASF3, WDFY2, WDFY3, WFDC2, WIF1, WLS, WNK2, WNT16, WNT7A, WNT7B, XKR4, XYLT1, YJEFN3, YPEL2, ZBBX, ZBTB16, ZBTB18, ZBTB20, ZBTB46, ZBTB7C, ZBTB8A, ZBTB8B, ZDHHC21, ZFHX4, ZFPM2, ZFYVE21, ZHX2, ZMAT4, ZMYND11, ZNF124, ZNF185, ZNF273, ZNF292, ZNF385B, ZNF385D, ZNF462, ZNF469, ZNF487, ZNF519, ZNF536, ZNF608, ZNF618, ZNF654, ZNF703, ZNF704, ZNF789, ZNF827, ZRANB3, ZSWIM6, ZYG11A

Column: media-1.xlsx-S4_DLB_Inh_Depleted_Markers-s
Genes (1194): AAK1, ABI1, ABL2, ABTB3, ACTN1, ADAM33, ADAMTS17, ADAMTS19, ADAMTS5, ADAMTSL3, ADARB1, ADARB2, ADCY1, ADCY2, ADCY8, ADGRB1, ADGRB3, ADGRL3, ADK, ADRA1A, ADRA1B, AFDN, AGAP1, AGBL4, AHCYL2, AK5, AKAIN1, AKT3, AMPH, AMY2B, ANGPT1, ANK1, ANK2, ANK3, ANKFN1, ANKRD12, ANKRD18A, ANKRD28, ANKRD29, ANKRD30BL, ANKRD44, ANKRD55, ANKRD6, ANKS1A, ANKS1B, ANKS6, ANO1, ANO6, ANOS1, ANTXR1, AP1S2, APOL6, AR, ARFGEF2, ARHGAP10, ARHGAP18, ARHGAP20, ARHGAP21, ARHGAP22, ARHGAP26, ARHGAP28, ARHGAP32, ARHGAP44, ARHGAP6, ARHGAP8, ARHGEF10L, ARHGEF2, ARHGEF26, ARHGEF28, ARHGEF3, ARID1B, ARL4C, ARL6, ARNT2, ARSG, ARX, ASAP1, ASAP2, ASB3, ASPM, ASTN2, ASXL3, ATG5, ATG7, ATOSA, ATP10A, ATP11C, ATP2B2, ATP9B, ATRNL1, ATXN1, AUTS2, B3GAT1, B3GAT2, B3GLCT, B4GALT6, BACE2, BACH2, BAIAP3, BASP1, BAZ2B, BICC1, BID, BLM, BMERB1, BMP7, BMP8A, BMPER, BPTF, BRINP2, BRINP3, BSPRY, BTBD3, BTC, BTN3A1, BTN3A2, C11orf58, C14orf132, C16orf95, C1QL1, C1QL3, C3orf70, C8orf34, CA8, CABP7, CACHD1, CACNA1A, CACNA1B, CACNA1E, CACNA1G, CACNA1I, CACNA2D2, CACNA2D3, CACNB2, CACNB4, CACNG4, CACNG5, CADPS, CALB1, CAMK1D, CAMK2D, CAMK4, CAMKMT, CARMIL1, CBFA2T2, CBLN4, CC2D2A, CCDC144A, CCDC146, CCDC148, CCDC200, CCDC30, CCDC85A, CCN2, CCNG2, CCNI, CCNJL, CD83, CDH10, CDH12, CDH13, CDH20, CDH22, CDH4, CDH7, CDH9, CDHR3, CDK18, CDK6, CDK8, CDKL1, CEP152, CEP83, CERS6, CES4A, CFAP251, CFAP69, CFAP74, CHN1, CHRM2, CHRM3, CHRNA2, CHRNA6, CHRNB3, CHST11, CHST15, CHST3, CHST6, CHST9, CIT, CLASP2, CLEC16A, CLMP, CLVS1, CMTM8, CNR1, CNTN1, CNTN3, CNTN5, CNTNAP2, CNTNAP3, CNTNAP3B, CNTNAP3C, CNTNAP4, COBL, COBLL1, COG5, COL11A1, COL12A1, COL15A1, COL19A1, COL23A1, COL4A1, COL4A2, COP1, CORO2B, CPEB2, CPLX1, CPLX2, CPNE7, CPNE8, CPNE9, CPT1A, CPT1C, CRACD, CRACDL, CRB1, CRHBP, CRTAC1, CRYBG1, CRYBG3, CSGALNACT1, CSMD1, CSRNP3, CTBP2, CTDSPL, CTNNAL1, CUBN, CUX1, CUX2, CXCL14, CXXC5, CYRIB, CYTH3, DAAM1, DAPK1, DCBLD2, DCHS2, DCLK1, DDAH1, DDR2, DDX60L, DENND2B, DEPTOR, DHFR, DIAPH2, DIP2C, DIPK2A, DIRAS2, DKK2, DKK3, DLC1, DLGAP3, DLX1, DMD, DNAH6, DNAH7, DNAI1, DNAJC21, DNAJC3, DNER, DOCK10, DOCK4, DPF3, DPP10, DPP6, DRP2, DSCAM, DSCAML1, DSEL, DTNA, DYNC2I1, DZANK1, EAF2, ECE1, EDIL3, EEF2K, EEPD1, EFEMP1, EFNA5, EFR3B, EGFR, ELAPOR2, ELL2, ELMOD1, ELN, ELOVL2, EMID1, EML1, ENC1, ENOSF1, ENOX1, ENOX2, ENTREP2, EPB41, EPB41L2, EPB41L4A, EPB41L4B, EPHA3, EPHA5, EPHA6, EPHA7, EPHB6, EPHX4, EPN2, EPSTI1, ERBB4, ERC1, ERC2, EREG, ERN1, ERO1B, ESRRG, ETS1, ETS2, ETV6, EVL, EXT1, FAM107A, FAM133A, FAM13C, FAM156A, FAM162B, FAM167A, FAM20A, FAM227A, FAM81A, FAM89A, FASTKD1, FBLN7, FBXL7, FBXO15, FBXO31, FBXO42, FEZ2, FGD4, FGF12, FGF14, FGFR2, FHDC1, FHIT, FIGN, FLNB, FLRT2, FLRT3, FLT3, FMN1, FMNL2, FOSL2, FOXG1, FOXN3, FOXO1, FRAS1, FREM1, FRMPD4, FRY, GAB2, GABBR2, GABRA5, GABRB1, GABRB3, GABRD, GABRG2, GABRG3, GAD2, GALNT10, GALNT13, GALNT14, GALNT16, GALNT17, GALNTL6, GAP43, GAS2, GAS6, GCH1, GCNT2, GDA, GDPD1, GFOD1, GHR, GLDN, GLI3, GLIPR1, GLIS1, GLIS3, GNAL, GNAO1, GNB4, GNG2, GOT1, GPAT3, GPC6, GPD1L, GPI, GPR137C, GPR149, GPR156, GPR158, GPRIN3, GPT2, GRAMD1B, GRAMD1C, GRIA1, GRIA3, GRID1, GRID2, GRIK1, GRIK2, GRIK3, GRIK4, GRIN2A, GRIN2B, GRIN3A, GRK3, GRM1, GRM7, GRM8, GSE1, GSTM5, GUCY1A2, HCN1, HDAC9, HECTD2, HECW1, HGF, HHAT, HIPK2, HIVEP1, HLA-B, HLF, HMBOX1, HMCN2, HOGA1, HOOK3, HRH1, HRH2, HS3ST2, HS3ST5, HS6ST2, HS6ST3, HSPA12A, HTR1F, HTR4, HTR7, HYCC1, ICA1, IDH3A, IFT88, IGDCC3, IGF1, IGFBP3, IGFBP4, IGSF11, IGSF21, IGSF3, IL12RB2, IL18R1, IL1RAP, IL1RAPL2, IL20RA, INPP4B, INPP5J, INSYN2A, IQCH, IQCJ-SCHIP1, IQGAP2, IQSEC1, IRAK3, IRF2, IRS1, ITGA1, ITGA8, ITGBL1, ITPK1, ITPR2, JAK1, JCAD, JUN, KALRN, KANK1, KATNAL2, KBTBD12, KCNB2, KCNC2, KCND2, KCND3, KCNE3, KCNG2, KCNG3, KCNH1, KCNH5, KCNH7, KCNIP4, KCNJ2, KCNJ3, KCNJ6, KCNK1, KCNMA1, KCNMB2, KCNMB4, KCNN3, KCNQ3, KCNQ5, KCNS3, KCNT2, KCTD1, KCTD12, KCTD13, KCTD16, KHDRBS2, KHDRBS3, KIAA0825, KIAA1217, KIAA1958, KIF26B, KIF2A, KIFC3, KIRREL1, KIRREL3, KIT, KITLG, KIZ, KLF12, KLF13, KLF5, KLHL42, KLHL5, KMO, L3MBTL4, LAMA3, LAMC3, LANCL1, LARGE1, LARP1, LBH, LCNL1, LDB2, LDLRAD3, LDLRAD4, LGI1, LGI2, LGR5, LHFPL3, LHX6, LIMCH1, LIN7A, LINGO2, LIPA, LMCD1, LMO2, LMO3, LONRF1, LRFN2, LRP1B, LRP8, LRRC1, LRRC2, LRRC37B, LRRC38, LRRC3B, LRRC4C, LRRC7, LRRFIP2, LRRK2, LRRN1, LSAMP, LUZP1, LUZP2, LYPD6, LYPD6B, LZTS1, MACROD2, MADD, MAF, MAFB, MAGEC3, MAGI2, MAGI3, MAML2, MAN1A2, MAN1C1, MAN2A1, MANBA, MAP3K5, MAP6, MAP7, MAPK4, MAST4, MBOAT2, MBP, MCTP2, MDGA1, MED13, MED27, MEGF11, MEPE, MFSD11, MGAT4C, MGAT5B, MICAL2, MICU1, MID1, MINDY4, MITF, MKLN1, MKNK1, MME, MMP16, MN1, MOB3B, MOK, MPP7, MPPED1, MPPED2, MRAP2, MRAS, MRE11, MRTFA, MTUS1, MTUS2, MTX2, MYBPC1, MYO16, MYO1B, MYO1D, MYO5B, MYRIP, N4BP2, NAA16, NAALADL2, NACC2, NALF1, NAP1L3, NAV1, NAV2, NBEA, NCAM1, NCAM2, NCEH1, NCKAP5, NCR3LG1, NDNF, NECAB1, NECAB2, NEDD4L, NEGR1, NEK3, NELL1, NELL2, NETO1, NETO2, NFIB, NFIX, NFYC, NGEF, NIPAL2, NKAIN2, NKAIN3, NLGN1, NLGN4X, NLK, NME5, NME9, NMT1, NMU, NNMT, NOS1, NOTCH2, NOVA1, NOX3, NOX4, NPAS1, NPAS2, NPAS3, NPR3, NPTX1, NPTXR, NPY1R, NQO2, NR3C1, NR3C2, NRCAM, NRG3, NRIP1, NRIP3, NRP1, NRSN1, NRXN1, NTM, NTN4, NTNG1, NTRK3, NUBPL, NWD2, NXN, NXPH1, NXPH2, NXPH4, OCA2, OLFM3, OPCML, OPHN1, OPRD1, OPRK1, OPRM1, OSBPL1A, OSBPL3, OSBPL6, OSBPL8, OXNAD1, PACRG, PAK1, PAK5, PALLD, PALM2AKAP2, PAPSS2, PARD3, PARD3B, PARP12, PATJ, PAWR, PBX1, PBX4, PCDH10, PCDH15, PCDH17, PCDH19, PCDH20, PCDH7, PCDH8, PCDH9, PCLO, PCNA, PCP4L1, PCSK2, PCTP, PDE10A, PDE1A, PDE3A, PDE3B, PDE4D, PDE7B, PDE8A, PDE8B, PDGFC, PDGFRA, PDLIM4, PDP1, PDZD2, PDZRN3, PDZRN4, PEAK1, PFKFB3, PGAP1, PGBD5, PGM2L1, PHACTR1, PHACTR2, PHACTR3, PHF21B, PHLDB2, PHYHIPL, PIBF1, PID1, PIEZO2, PIK3R1, PITPNC1, PITPNM3, PKIB, PKNOX2, PKP2, PKP4, PLAGL1, PLCB1, PLCB4, PLCE1, PLCH1, PLCL1, PLCL2, PLD5, PLEKHA5, PLOD2, PLPP4, PLS3, PLXDC1, PLXNA2, PLXNA4, PLXNC1, PMEPA1, PNPLA7, POLB, POSTN, POT1, POU3F1, POU3F4, PPARG, PPARGC1A, PPFIA2, PPFIBP1, PPM1E, PPM1H, PPP2R2B, PPP3CA, PRAG1, PRDM1, PRDM5, PRELID2, PREP, PREX2, PRICKLE1, PRICKLE2, PRKCA, PRKD1, PRKG1, PRKG2, PRLHR, PRMT8, PROM1, PROX1, PRR16, PTBP3, PTCH1, PTCHD4, PTGR3, PTH2R, PTHLH, PTPN12, PTPN20, PTPN4, PTPRD, PTPRG, PTPRK, PTPRM, PTPRT, PTPRU, PVALB, PXN, R3HDM1, RAB27A, RAB31, RAB37, RAB3B, RAB3C, RALB, RALBP1, RALYL, RAP1GDS1, RAPGEF4, RAPGEF5, RAPGEF6, RASA1, RASGRF1, RASGRF2, RASGRP2, RASSF3, RASSF8, RBM20, RBMS1, RBMS3, RCAN2, RELN, REPS2, RERG, REV3L, RFTN1, RGS12, RGS16, RGS4, RGS7, RGS8, RHBDD1, RHBDL3, RHOBTB3, RHOT1, RIGI, RIMBP2, RIN2, RIPOR2, RIT2, RNASET2, RNF144B, RNF150, RNF152, RNF180, RNF19A, RNF6, RNPC3, ROBO2, ROR1, RPS6KA5, RRAS2, RSPO2, RTN4RL1, RUBCNL, RUNX2, RXRA, RXRG, RYR2, RYR3, SAMHD1, SASH1, SAT1, SBK1, SCAI, SCARA5, SCD5, SCG2, SCGN, SCML4, SCN1A, SCN7A, SCRT2, SDK1, SDK2, SEL1L3, SEMA6A, SEMA6D, SEPTIN11, SERPINB6, SERPINI1, SERTAD4, SERTM1, SESN3, SESTD1, SETD7, SEZ6L, SFMBT1, SFMBT2, SFRP1, SFXN5, SGCD, SH3D19, SH3GL2, SH3GL3, SHANK3, SHB, SHISA6, SHISAL1, SHROOM3, SIAH3, SIDT1, SIPA1L1, SIPA1L2, SLAIN1, SLC17A8, SLC18A2, SLC1A1, SLC1A2, SLC20A2, SLC22A3, SLC24A2, SLC24A3, SLC24A4, SLC25A43, SLC25A48, SLC26A4, SLC2A9, SLC35F3, SLC36A1, SLC39A11, SLC47A1, SLC4A10, SLC5A8, SLC60A1, SLC6A11, SLC8A1, SLC9A9, SLCO3A1, SLCO4C1, SLCO5A1, SLIT1, SLITRK4, SMAD1, SMAD9, SMPD3, SMYD2, SMYD3, SNCA, SND1, SNED1, SNRPN, SNTG1, SNX24, SOBP, SORBS1, SORBS2, SORCS1, SORCS3, SORT1, SOX11, SOX5, SOX6, SP8, SPAG1, SPARCL1, SPATA6, SPATA6L, SPATS2L, SPECC1, SPHKAP, SPIRE1, SPOCK1, SPOCK3, SRGAP1, SRRM3, SSBP2, SSBP3, SSH2, SSTR2, ST3GAL1, ST3GAL4, ST6GAL1, ST6GALNAC3, ST6GALNAC5, ST8SIA1, ST8SIA4, ST8SIA5, ST8SIA6, STARD9, STIM1, STK39, STRIP2, STS, STXBP5, STXBP5L, STXBP6, SULF1, SUPT3H, SUSD1, SUSD4, SVEP1, SVIL, SWAP70, SYBU, SYN2, SYN3, SYNE1, SYNPR, SYT1, SYT14, SYT16, SYTL2, TAC1, TAC3, TAF1B, TAFA2, TAFA4, TAFA5, TANC1, TASP1, TBC1D30, TBC1D5, TBCK, TBL1X, TCAIM, TCIM, TDRD3, TEAD1, TEK, TENM1, TENM2, TENM3, TENM4, TGFBR1, TGFBR3, THBS1, THSD7A, TIAM1, TIAM2, TIPE3, TLE4, TLN2, TM6SF1, TMBIM4, TMCC3, TMEM131L, TMEM132C, TMEM132D, TMEM150C, TMEM168, TMEM178A, TMEM178B, TMEM185A, TMEM196, TMEM200C, TMEM255A, TMEM47, TMEM64, TMOD1, TNFAIP8, TNIK, TNKS, TNR, TNS3, TOGARAM2, TOX, TOX3, TPD52L1, TRAF5, TRAK1, TRANK1, TRERF1, TRIM2, TRIM24, TRIM36, TRIM9, TRIO, TRMT9B, TRPC4, TRPC6, TRPM2, TRPM3, TRPS1, TRUB1, TSHZ1, TSHZ2, TSHZ3, TSPAN18, TTC38, TTC39A, TTC39C, TTLL11, TTLL7, TTLL9, TWSG1, TXNDC16, TYR, UBASH3B, UBE2E2, UMAD1, UNC13C, UNC5C, UNC5D, UST, UTRN, VASH2, VAV3, VCAN, VEPH1, VGLL4, VIP, VIPR2, VSNL1, VSTM2L, VWC2L, WASF3, WDFY2, WIF1, WLS, WNK2, WNT16, XKR4, XYLT1, YJEFN3, ZBBX, ZBTB16, ZBTB18, ZBTB20, ZBTB46, ZBTB8A, ZBTB8B, ZC3H8, ZFHX4, ZFPM2, ZHX2, ZMAT4, ZNF107, ZNF124, ZNF273, ZNF292, ZNF385B, ZNF385D, ZNF462, ZNF469, ZNF487, ZNF519, ZNF536, ZNF608, ZNF703, ZNF704, ZNF710, ZNF789, ZSWIM5, ZSWIM6
